Paper: PMC12034926
Gene lists read by software from the paper's tables and supplementary files (Rummagene). Names were converted to human gene symbols, whatever the organism studied; row order is not kept.

Column: bmr.0197.f1.docx-0-Human_gene
Genes (21): NANOG, ITGB5, ITGAV, SOX2, ITGA1, DPPA3, FN1, VTN, LAMB2, DPPA5, ITGB1, LAMA1, ITGA6, LAMA5, GAPDH, LAMB1, ZIC2, SOX11, CDH1, POU5F1, LAMC1
